Source: Rummagene, which extracts columns of genes from supplementary tables. Genes are given as human symbols even where the study used another organism, and not in the table's order.

Genes (2142): PDE4D ZFHX4 ECPAS FXR1 CCNI PITPNC1 FBN1 TSPAN31 FER1L6 SPEF2 SCFD1 ZMYM3 PTPRQ WASL SH3PXD2B MLLT10 SLCO3A1 PLD2 HSPA12A WIZ HIC2 SHISA5 CCNT2 SLC9A8 VAX1 TRMT44 TUBB1 FANCD2 RFPL4A ARHGAP6 HIGD1B AKAP13 MYL1 SCN8A PTPRG PTPRD ZNF461 WDR35 ABCA13 LAMC1 TMPRSS7 TROAP CDC26 FARP1 SANBR RBMX DIO2 MTR DPP8 SIAH2 HDAC4 PXDNL ACSM3 HSF2 UBE2W ATG13 NUP35 AK2 ZNF608 MIX23 DNAH6 DNAJC17 SYT14 SQLE PGM5 MED24 RMDN3 OSM DCAF6 MAN2B1 BZW2 MICOS13 MRPL4 HYPK VCP SCN1A TICRR RHEB ALG13 TRAPPC12 FANCI AKAP7 FIRRM CNTNAP1 PRR5L CAPZB TAFA5 RIGI SIRAL2 ITPR2 M1AP MYCBP2 ASH1L ATOSA PPM1D ANAPC1 GUCY1A2 MYO16 EFL1 ARHGEF12 MAP10 SLC1A3 EEF1B2 GRM6 ARNT LCT NEK1 KIAA0319 ATG2B TMCC1 TESPA1 PLK5 ESAM ODF2 DNMBP CSPP1 XPC DRC4 DES NECTIN3 FIBP RNF175 PDE6B PPP2R1A SEC24D NIBAN3 RPTOR DPP6 NUP42 CPB1 SLC26A2 MAST4 MTCL2 ACCS ATP8A1 CTNNA2 IL17A KCTD7 HEXA ALOX5AP CYYR1 VMA22 CCNB3 MAGI2 CELSR2 NUP160 USP32 PGD ITGAV FGD3 TRAPPC9 PISD RFC2 SPG21 STAT5B MTMR12 C19orf44 RIMS2 ETV3L EXOC6B GMPS PLG CLTRN LAMC2 TRAPPC6B SORBS1 LARS1 RBM33 HEATR1 CPAP HERC6 TMPRSS11E UQCRB CLEC9A IRF2 EXOC6 ZNF383 ALPG CCDC144A ADD3 ATAD3A TAF6 STYXL2 APC TDG VPS35L NF1 MIPOL1 TRAPPC4 IGF2BP2 ZRANB3 PSMA1 STXBP1 ST18 RECK CNOT9 P3H2 DLGAP1 AFG2A WASHC4 RBM5 VAMP2 ZMYM4 PTPN6 TRPM6 MTFR1 RBP7 LRP1B SLA2 GPR180 RPS6KA3 MYBPC1 MID1IP1 TMEM120B HLA-B PFN4 LRRIQ3 TCF7L2 PZP ICAM4 NEMF FGF9 RNFT1 SAAL1 CSNK2A1 NCOA6 ZDHHC4 FREM2 USP8 BRMS1L PCBP2 ZUP1 OSBP XKR6 APOBEC3G PLA2G4D ZNF555 TLE4 RPL23 ANAPC7 WWP1 NSMCE2 RYR2 PLS3 DCUN1D4 ACHE KCNA10 DPF1 HPRT1 AKAP3 NOS1 RGL1 PPAN-P2RY11 RBM23 TECPR1 RESF1 MUC12 NPAS3 CCDC9 VSX1 CTDSPL2 HMGN5 CATSPER3 PLEK CHUK ARFGEF1 WAC EN1 SPACA9 FRMD4A PCDHGB3 SLC31A2 FHIP1A RIPPLY2 PAXIP1 PITPNM3 ZNF695 ABCD3 CDH10 ATP6V0D1 ZNF789 BLM HNRNPH1 EFCAB5 CACTIN MPPED1 LMNTD2 PIKFYVE FSCB NMT1 MTAP COQ3 TIAM2 SVIL KCTD8 TOP6BL UBR2 EFCAB6 MUC19 MAGI3 LRRC23 MTUS1 BRAF PROK2 COMMD7 NBAS PNPT1 BLTP2 ALB SLC19A2 TFG FRYL PDE10A STAU2 NTAQ1 LYST RCBTB1 PEG10 SNTB1 OGFOD1 CFAP46 PSMB5 CA12 CUX2 ANKRD30B ZBTB40 CDKL2 SRRT PGAP1 OXR1 ELAVL4 ENPP3 R3HCC1 PDS5B FAR1 AHSG RUFY3 LRSAM1 RO60 SLIT3 FAT3 SLITRK5 CHN1 GUCD1 ART3 SNX8 WASHC1 EPC2 COL4A6 PDE6A PLXNC1 TRIM8 ZNF487 HACE1 ZNF300 DISP1 PLK2 HOMER1 IRS2 TMEM164 SH3BGR MANF TMC1 PLPPR5 RBMS1 AGTPBP1 PAIP1 TRAF4 EXTL3 SEMA6B UBAP1L ZDHHC11 KRTAP12-1 ST6GALNAC1 PTBP3 ACADSB INTS6L PXT1 CCAR1 ACSF3 CAMK4 LRBA HSF2BP KLF7 IGSF23 DNAI2 GNS CAMSAP3 VPS54 LATS2 PDE8A JAML ZMYND8 DPY19L4 MXI1 TANC2 NUP98 LRRIQ1 CNOT2 TRIP12 MED12L TRPC4 DDX41 COX7A2 RYR1 ALDH1L2 ZNF557 SLC71A1 ARHGAP12 ARPC1B ATAD1 PPP1R12A LDLR SCAI PPP2R3A RHOQ RNGTT ANKLE2 USP16 GRIA3 METTL5 DENND4A UBXN2B DCTN2 UBL4A DYNC2H1 PIMREG DHX29 NARS2 ATR PKHD1L1 TRIM47 BMP4 ALKAL1 CENATAC ENO2 BOC TMEM132E ACP3 ASPH SULT1C4 MAP2K6 XDH TAPBP CDK7 CNP PPP2R2C NR1I3 SAMD12 FXYD1 PHF14 SEPTIN7 GTF3C1 ADO GON4L ABCA6 TRMT61B LDB2 CCDC150 HPSE2 PPFIBP2 SLC35B1 CDH12 LIPI TBK1 ZBTB18 PINK1 RBM28 TLE6 PBRM1 CUL7 SPATA1 PEX16 IGF2BP1 PPP3CB PTPN5 NBEAL1 UPB1 SLC34A3 GPC3 CPNE4 KDM7A SYNE2 NOTCH2 CHD4 UBA7 CCNE2 PIK3R4 SPICE1 VPS18 TIPARP KDM2A MBD3 ROBO1 RELCH YWHAZ MAPK8IP3 P3H3 MYOCD RPS6KA2 MYO5B USH2A UBQLN1 IPO11 JPH3 PLCG1 SLC67A2 HMCN1 DNAJC21 NDUFB2 PPM1E STXBP3 UTRN SEMA3A KAT2B FREM3 SENP5 RPL23A METTL14 ZC3H14 ABCC1 ATAD5 KRTAP5-5 HACL1 TDP1 ADAMTS2 CLSTN2 KAT6A GLYAT BRIX1 RGL4 TFPI POGZ GALNT6 GSR NALF1 TPO SETD2 SLC60A1 ITIH1 MAP3K9 CABLES1 ADAMTSL3 SKA2 TRAF3IP2 TRIM26 SYNGAP1 FAM117B SLC15A1 UBE2N PHKB PSMB2 SPCS2 CDK1 INA GABRG2 INCENP ODAD4 C1R ATAD2 PARP8 COL4A5 DNTTIP2 SPTBN5 ACSL1 KRI1 ADAM10 AK9 BCL11B CREBBP TADA1 CAMK1D CYP4Z1 ADAMTS16 DLC1 TUBGCP3 SLC35D1 SPAG5 INTS2 OCA2 CIMAP3 DNAJC13 ETFA AAK1 USP43 ADGRL3 TMEM237 CCDC146 PUS10 AKAP11 SERP2 RAD9B FASN PROSER1 JCHAIN COX6A2 BPIFC SERPINE1 POLR1G TENM2 CDH13 TLN1 CCDC3 CHRAC1 TERB1 DEPDC4 RANBP3L SMIM7 ENSA COG2 ZFHX3 RUBCN CD5 TBC1D12 TYROBP SNX31 OR2T4 DEAF1 ACER3 TBCD TRAPPC8 TTN ZC3H7B TAS2R19 EPG5 ZNF99 ARHGEF16 STAM2 COL1A2 STAT5A COL23A1 BEND4 ARID1B KMT2C DYM EP300 TG CST8 NDRG1 MAP3K19 PRSS54 YTHDF3 SETDB1 MST1R NCKAP1L MICALL1 SPTA1 ELF3 PHF8 MCOLN1 PIAS2 TRPA1 SYCP2L NFATC4 SYNE1 KLK13 PITX3 MSH2 WDR26 HOXB2 SPATA45 BCAS3 PPP1R36 HELQ CACNA1B XPOT MTCH1 GNAL RAI1 NPC1L1 EMC3 ACACB OTOGL ALDH9A1 ADGRV1 CLSTN3 TGM7 COL24A1 ZFR GRM1 RAP2C TRIM3 ZP3 GRAMD4 MSI2 TLE2 GLRA2 CRBN ATRIP TNFRSF21 GRID2 HERC2 MUC16 MACF1 RFC1 PAQR3 MEX3C DTL RAB29 SCN4A SMARCC1 TREML1 CLTC FNIP2 RASAL1 ZP4 TGFB2 DGKI TUFT1 FXYD2 NLRP11 ZNF615 TANK KPNA3 PTCD3 ZNF611 OSBPL1A GPR158 APOBEC3D SAMD15 PDE9A ALKBH1 RNF157 GTF3C2 NCAPD3 MARCO ABCA12 DOCK3 SLC17A2 IRAK2 NAB1 BTBD8 PARP14 ROBO4 CES1 NVL ATP9B TERF2 RUVBL2 LGR6 RANBP10 EVPL CLCF1 YEATS4 PPM1J ITGB1BP1 TSC1 SMARCAD1 XNDC1N GALNT3 QRICH2 CCDC28B GBF1 FH UBXN4 CTR9 ITFG1 SAXO6 KCTD6 GAP43 NRAS OR4Q3 CASZ1 F13B LRRC32 PSMC6 WRN RMND1 TUBA3E PRR12 ARHGEF38 EZH1 TTC28 EPRS1 COL5A3 NOL7 CERS5 EPDR1 NDRG4 PNP ZNF559 KCNG4 ZNF679 SNRPE RACK1 KATNAL2 BCOR ALDOB WNK1 MGAT5 USP30 MINDY1 SIGLEC10 PHF3 ANKRD13C TUBE1 PARD3B OMD GET3 HSPA14 GRIN2A IL1RAP SGCZ ATP9A PCM1 SEMA3E CELF4 ZBTB3 FGD6 TEX47 ALOX12B ATG4D TAOK1 SART3 HSPBAP1 KAZN PRPF4 ABCC4 MAOA STYX GULP1 SPCS3 CENPB PLEKHB2 IGF2R NUGGC RBBP7 KIF11 EFCAB3 UNC5C UTP11 TC2N HEXD JAZF1 KIF16B MGAM NR3C1 BCAS1 NAV3 TMEM229A ANKRD17 IDE LRRC17 MUSK SPACA3 KCNMA1 PRPF40A AHCYL2 REEP6 POLR2B USP38 MED23 MYSM1 MAP4K5 C7orf57 RAPGEF6 ZNF587B DNASE1L3 CEP89 EPB41L5 ADGRL4 L1CAM DDX1 SLC41A2 PADI4 BLTP3A ESPNL CCDC18 GPATCH1 SLC2A11 PSME3IP1 BRD10 CEBPZ NPNT TRRAP MYLK3 LZTFL1 WDR13 GIMAP2 CMPK2 RIOK1 MARCHF6 SMARCA5 PBX2 COX6B1 CNOT4 TAP1 CENPI ECH1 RAD51AP1 GLG1 DCK IRS1 CYB5R1 COL27A1 GOSR1 TAF1 MYPN SUPT6H CALR3 WDFY3 EPHA1 DNAI3 ICE2 BORCS6 DENND1C ABCC9 JAKMIP2 ZNF780A RNFT2 TREX2 CPD IWS1 CD96 MAST1 CFAP206 PIH1D1 RELN CATSPERD NAGK PRSS37 LGMN SEPTIN11 FLACC1 SSPN CFAP298 TRDN MAP6 EPM2A SYNDIG1L ZBTB11 RAD54L COL15A1 NIPBL KNDC1 PLCG2 TCAIM CAPRIN1 ANO4 UPF2 MCTP2 BMP2K GHR NEFH EXOSC8 IRS4 PIP4K2A MTHFD1L LOXL2 AP2B1 PIWIL3 TMLHE CANX DDX60 HPF1 SIRT4 RAD50 CMTM1 DNAH2 CRACD SLC30A6 DMXL2 SET CHMP4C FBXO38 SCN7A OXCT1 ATP2A3 SPTBN4 TMEM71 PTPN22 PARP4 CSNK1A1 GCFC2 ABCA7 NIN NRG2 BTAF1 ATG7 AKAP9 LRRTM1 KCNQ3 SMOC1 STAG1 CASP5 SSBP4 SIN3A CHIC2 ZNF165 BRCC3 HCN3 OXSR1 NRBP1 SKIL SUPV3L1 RAET1E DIP2B ZNF185 FUNDC1 FLT3LG ARSD OGA KRT7 CEP57 EYS TSEN2 SNRPB2 PASK FNBP1 FMNL2 ATP6V0A2 HECTD4 ANKIB1 DMXL1 LHX9 NSUN6 B3GAT2 CDC6 OR2T8 SLC16A6 ODF2L CUX1 POU6F2 ACSL5 PLCB1 CDH2 MCM10 MCRIP1 MAGEC3 PCGF5 LILRB1 ARMC8 CCT8 SUN3 YIPF7 USP25 CAPN3 GAD2 SORBS2 ENOPH1 PITRM1 IFT81 ANGPT1 KCNH2 SLC15A2 COG8 DST ATXN10 FOXP1 ADAMDEC1 INHBA KRT85 DLG3 RCOR1 DNAH3 SLC9A5 RNF123 EXD3 PTPRN2 KIFAP3 RICTOR TPRN MNS1 DHX9 TDRD3 SRSF7 ZNF385D DNAJB9 ZNF44 FABP3 EIF3E POLR3GL FAIM2 CPXM2 DDX4 AGBL2 NOP58 ETV1 DNAAF9 AKAP8L RHPN1 MED6 ARHGAP44 CDC73 NSMF CUL2 EFCAB12 BRICD5 SMARCAL1 GABBR1 UVSSA PAX4 EPS15 DOCK10 LUC7L3 IFT88 KRT6A UBA6 RNF4 CALR UBE2F ARID3A SLC25A33 CLASP2 SELENON ITPR3 LDHA RUNX1 ITGB1 HOOK3 TNRC18 DZANK1 RMDN1 SEPTIN12 EXOSC10 SOX6 RGS7BP MIA3 KCP NELL2 UROS DNAAF10 TNS1 BAIAP3 SLC6A6 WWC3 CSAD FAM169A ZNF696 ST7 SUPT5H ACTR3 SLC9B2 CHD9 CNTNAP4 VAT1L TTLL5 TGDS CBL DLL3 ACSL6 POMT1 BIRC6 HLTF KPNA4 EDA2R SEC62 HOXA3 GART PRR14L ASL DHCR7 C4orf50 FGD4 PLA2G7 PHLPP1 NFIC KTN1 WDR44 VPS13B TYW5 ASIC2 SLC35E3 VGLL4 PHF21A ATM CACNA1F CPNE7 ERMP1 SELE PCLO DENND5B ZNF33B KEL CCNY SPC25 PDE4A EDEM1 TMEM131 MYOM1 MAPKAPK2 NRF1 PTDSS1 TNPO1 USP7 MIDEAS GLYATL2 GNAI3 HPS5 DSEL OTULIN RMND5A EHMT1 COL4A3 NUDT5 FKBP3 P4HA3 SCNN1G ANKRD26 TTC38 TYRO3 NTRK3 MFSD1 AIFM3 FAM107B PLEKHG5 TIMM21 DTNA COL6A5 RAB8B BCL7B KIF13A SOS2 ATP1A4 ZNF236 SLC5A2 INPP5F PTK7 ACIN1 CALD1 USP37 ITGA10 PRG4 PACRG DNM2 GBGT1 PKD2L2 KDR EDEM3 FLNB NPRL3 RNASEH2B PDCL2 TUT4 SCML2 CDHR1 USP34 ARHGEF40 PRDM15 BRCA1 SLC37A3 AGPAT2 CDHR2 SMARCE1 PARP1 PRR14 NDUFAB1 COL9A1 PDK3 SCAF8 TNFRSF10A MUC17 DSG3 MOGS VCPKMT RBFOX1 TTLL4 HPS3 DSC2 PIK3R3 MTF1 ATP10A FSCN3 EEF1AKMT2 RAB21 PRIM1 PRTG TRABD ADH5 CCDC178 UNK ZNF174 CRLF1 DYNC1LI1 GOLGA6A ANXA7 INO80 YAP1 SPAG1 PHLDB2 GARNL3 NRXN2 AGA CFAP36 TRIM33 INTS13 TPM1 ATP5F1E GNAI2 TRIOBP ANKRD28 COG5 KIF21A PERP RNF114 CLCNKB RECQL FYTTD1 WBP2NL ZNF580 G3BP1 SLC10A1 SULT1A1 HIF1A EML2 ACE2 TLN2 SDR42E2 TAB3 ELL CLEC17A LRCH2 PHGR1 ZNF18 SH3D19 ANKH ZNF880 BAIAP2L1 MPIG6B ACOT11 C5orf34 FASTK VWF SVEP1 PGM2 PFDN4 MRO MAP3K20 CEP128 OSBPL9 CFAP221 CAPN7 NLGN4X CKS1B DNAJC16 NGLY1 CPA2 CYTIP SYT15 AP4B1 UAP1L1 ZCCHC8 COQ7 SPAG16 ALS2CL ZNF292 NUB1 EBF3 SP100 ARHGEF18 MAP4 WNK4 METTL9 CDH18 SESTD1 THEMIS CCNJL DDX3X RPL19 E2F4 PTPRA L3MBTL3 PRKDC TSTD2 CABIN1 DCST2 ZNF654 PTPRJ FGFR3 FAM161A AIFM1 OTUD7A DGKQ NEB PIAS3 TIMM44 DHX36 DLGAP4 RIC1 VCF1 PIK3C2G MYT1L POLM JADE2 FBXL12 RDH10 OIT3 KLHDC7B ZSWIM6 SH3KBP1 LAMP1 IPO5 IMPDH1 AR URB1 DNAH8 HUNK GLIPR1 RB1 ELOA TRHDE AKT1S1 COG1 WBP2 HHLA2 PAX7 ADAM22 LAMP3 NEIL1 SBSN TMEM106B ATP5F1B TXNDC12 MAP2K4 SELENOT UMODL1 TARBP1 DNAH1 SASH1 THOC5 MAPK13 HSD17B14 SNX6 CSN1S1 MB21D2 PPP1R2 COLGALT1 MARK3 PER2 NARF SNED1 VWA3A OR6C4 BMP7 SPHKAP APOL1 UBE2R2 ADGRG4 AP3S1 ERBB3 EGLN1 PLK4 CUBN AP2A2 ATXN7 ANKRD36 SHROOM2 CRPPA SMYD2 PAPPA2 TMEM255B ASH2L GRIP1 SELENOF C1RL RBL1 APOLD1 LY6K NETO1 PLET1 PDK1 MS4A3 CD1B DPP10 NINJ2 NUP188 MRPL47 VDR ROCK2 SLC18B1 TNXB ARIH1 PAPSS2 MCM3AP IKZF2 ZNF91 CD180 ALG8 ICOS PPP2R2A SF3B3 ULK2 SP7 TIA1 MSRA DDO CTSO SKA3 MACROH2A2 STAT3 VPS13A KIF14 VPS13C NDC1 CFAP58 MYH15 IFT140 COL25A1 FNDC3B GTPBP4 PTEN VCL CELA3B FBXL20 SPART GRPEL1 HUWE1 RPL31 COL1A1 FCGRT RRAGC LMNB2 PRLR BIRC5 PGAP6 PPWD1 JAK2 UBE2Z OTUD4 ATF6 ZNF318 DNAH7 GSK3B MKNK2 CDK5RAP2 UBR5 BANK1 TRIM71 CHD7 TMEM242 CACNB4 KIAA1328 ESCO1 CDK17 RMDN2 HTT XRN2 PRKAR2A OTOA SHANK2 RFLNB COLQ MXD3 LSAMP RTCA FAM13C TSPEAR ALPK2 ARID1A SNRPD1 NCOR1 SEPTIN6 EIF2AK4 MSH6 FUT8 TMBIM6 MYO1C C6orf136 ACTL6A DOCK6 TBCB SMC4 CSMD2 C2CD4C CRISPLD1 SHCBP1 GPR61 SLC12A2 TLL2 FSAF1 ARB2A MCTP1 SLC28A3 MROH7 BRCA2 MAN1A2 C8orf58 NRN1L ULK1 RASGRP2 STAMBPL1 OSGIN1 SBNO2 TRIM9 BCR CBFB FOXJ3 FGFRL1 SEC63 AURKA MBD2 KDM6A PRMT9 TMTC4 LRP2 ARL5B COL22A1 VARS2 MLLT3 TMC7 SNRNP40 PALLD TNKS2 PCSK6 VPS35 PRMT8 HMGA2 PRKG1 HBP1 FPGS MUC21 LRRFIP1 IVL PATZ1 ATF7IP UNC79 THAP7 REM1 LRRC72 ACO1 SLC25A16 CDHR4 SUCO FAM186A FGF13 SEC23A TDRD6 AFAP1 SNX1 MMUT PNO1 NTRK1 RBFOX2 NRXN3 FZD6 ENTHD1 H1-5 CFAP52 VPS8 NUP58 CROCC NPEPPS PFKFB2 UPK3B CCT4 TMPRSS15 LSMEM2 ZNF232 TMIGD2 CAPN1 PDHA2 CLEC14A IFT172 YBEY POLA1 NEXN RASA2 BRD8 FOXE1 DGLUCY KIAA1217 UNC50 NALCN PKD1L2 RNF207 TRAFD1 KLF5 RAD18 ORMDL2 LYVE1 ERBB4 U2SURP TAF4B PDZD4 B4GALNT4 EFCAB7 GOLGA3 CIMAP1A TRPC1 PTPN21 GLCCI1 PCCA GADL1 ATE1 FAT4 TATDN1 SLC9C1 KDELR1 BLVRB FRAS1 NUDT8 UBE2V2 RMP64 TUBD1 IQCB1 FBXO43 RBM20 CYP3A43 RGS20 SUGT1 DCHS2 DGKH ADAM28 OAS3 TTC33 CPS1 TYW1 NME5 NSUN2 SULT1E1 SCPEP1 ABL2 GRHPR RNF43 TOP3A ATP8A2 TTC27 SARAF SLC26A3 KMT2A TXNDC9 ZSCAN32 NUP107 ZNF138 MYBL1 ITPA TRIM13 ELK1 MACROD2 FAM149B1 MYH7B DMRTC2 MMP16 ZNF430 DLG2 XPNPEP2 HADHA CCDC38 BDP1 SNAP23 ABCA2 SLAIN1 SLC6A19 EPS8 CZIB TPR RAB3GAP1 CYLC1 GPR137B RAB3D TTC3 NQO1 EIF2S2 TCTN1 ZNF780B NGEF FAM227A ELAVL3 RNF24 TBXAS1 PNPLA6 NPFFR1 RND1 SCNN1A ZZEF1 DUOX1 ADSL TMEM260 TPMT GUCY1A1 NLN AGL SEC11C DDX17 ARX SEC61A2 RXFP3 YWHAE PTPN4 NSD1 CLUH SLC30A3 UBR1 TMPRSS6 LCA5 MAGI1 MAP7 SRGAP1 IGHMBP2 NUP155 HOMER3 DCN USP48 ARHGEF25 CNOT8 ARHGAP21 EVI5 PRDM5 GCH1 ADGRD1 RNF144B ATRN FMNL3 COBL CKLF AGPS IQCE RTEL1 ERLEC1 DNAJC6 CRTC1 PABPC3 STAB1 PSMF1 MMP1 PHF20 ABHD12B PDZRN4 UQCC1 METTL16 KIF13B DNAH10 MTREX CASP8 TMOD2 ACTR10 TM7SF3 RALGPS2 KCNN2 KALRN LARP7 RAPGEF1 TAX1BP1 OPN4 NPHP1 DNTTIP1 ELAPOR2 PLEKHA8 GUCY1B1 CARS2 MYO5C CNTLN SF1 ATF7 PPFIA2 RAB11FIP1 ANKRD35 NME1 RAB5B FRS3 FARP2 SDHA CCDC149 CLINT1 TIAM1 ARID4B MYBBP1A DENND10 HDAC10 NOTCH4 SLC15A4 PIP5K1A ARHGAP24 LRRK2 METTL22 HEXIM1 KRT24 HIF3A DCD CEP76 TTC39A EIF3A BPTF CAMK2B MRE11 PCYT2 VWA5B1 TMEM50B LRRC8A ROBO2 HSD17B7 SLC50A1 TDRD12 RAB4A INTS1 CRISP1 UBAC2 TDP2 FNBP4 HDAC9 ADAMTSL1 SBSPON COPS6 SPOCD1 CCNF SLC9A3 CELSR3 ERICH6B RBBP8 FAM76A SCAF4 GATA6 IMPG1 KNTC1 WRAP73 VPS13D MRPL39 INTS9 ETS1 SYT8 SMYD3 CSNK1G1 DSCAM SEZ6L PLA2R1 SLC39A5 MTFR2 ATP6V1A ARHGEF9 AGBL5 RPS20 PIGX ITGA1 RB1CC1 MET TM9SF3 WASF1 NAE1 UGDH BAZ1A PPIL4 TPGS1 DAP3 CCDC47 CACNA1S IQSEC1 USP13 UFL1 LENG8 TFAM IRAK4 RGS6 FBN3 EPB41L1 PARP3 NACAD KAT7 DNAJC11 WWP2 SMURF1 MEGF8 STPG3 NKX2-2 MUC5AC BAZ2A CAPN6 BET1L VWA8 NUP43 R3HCC1L HECW2 SUPT20H TAOK3 NUDCD1 TP53 CORO7 ATXN7L1 SFRP1 NOSTRIN SYT17 SLC60A2 SPCS1 PDE7B DHX57 DCTN4 MAPKBP1 STX10 BFSP1 DAGLB FAM216B RHOA BRK1 NAALAD2 MARCHF9 ATP2C1 INTS10 TOX3 ZNF829 REXO4 ASAP1 RBBP6 PTK2 ABI3BP MYRF PTGDR2 TOGARAM1 FNDC3A MDM4 C8orf76 ZMYND11 MEMO1 DIP2A LMX1B ILF3 C2orf76 ALDH18A1 CIP2A SLC9B1 FXYD6 BRMS1 METTL27 BPIFA2 PIWIL2 CLIP1 WWOX THG1L FPGT-TNNI3K COL17A1 NIM1K ARHGEF10L TCP11L2 CHCHD6 CWF19L1 ZNF800 MIGA2 PCDH7 SP8 CNKSR2 KMT2E OR6K3 ABCF2 C8orf48 WIPI2 MPO SPTBN2 POLRMT MIPEP FARSB MINDY3 PSMD7 SLC38A1 MCU POLR3B HAO1 ZBTB35 RPS19 SPTAN1 SQOR CSMD3 DOP1A VTI1A ASZ1 SOX5 SPRED2 RNF19A PRELID3B OR1L6 TRIO APAF1 TIMELESS LIPH SGK3 SRPK2 UPF1 USP11 SMARCD1 ALPP RHNO1 CIROZ EP400 ELSPBP1 TNRC6B FAM114A1 FGD1 CHD1 USH1C CACHD1 VIT SMPDL3A SFSWAP CDH23 PRKACA SLC45A2 BEX5 ZFYVE26 TMEM245 PATL1 KRT32 SLC26A8 SCN2A SALL2 GRPEL2 RFK CCDC88B BORA GPSM2 TADA3 BRIP1 DRAXIN ARHGAP26 SLF2 IL17F ERCC2 ADAM9 ZNF614 ITIH6 RESP18 SMG6 SLC18A1 KRTCAP3 MOSPD1 MICOS10 CREB3 NAP1L2 ZNF280C FUS ZC3H3 DTNBP1 HDGFL1 STK32B CPLANE1 EBAG9 DMD ZSCAN5A EIF3I ITGAL PCSK5 OLIG1 MGA GFRA3 MAN1C1 INPP4B AHCYL1 VWCE PABPN1 DOC2A TEP1 KIAA0586 DAPK1 MID2 CACNA1G SYCP1
Column: 41467_2020_15885_MOESM3_ESM.xlsx-Fig_2d-e_wes_maf-Gene

Paper: PMC7181640 (part 2 of 2)
